Paper: PMC5561170
Source: Rummagene, which extracts columns of genes from supplementary tables. Genes are given as human symbols even where the study used another organism, and not in the table's order.

Column: 10142_2017_555_MOESM4_ESM.xlsx-embryo_development-Gene_Symbol
Caption: substitutions, while 67 (5.81%) were insertions as well as 67 (5.81%) were deletions. Meanwhile, **4**  SNVs identified in each sample for analyzed GO category (embryo development, embryo implantation, embryonic placenta development, maternal placenta development and placenta development) (XLSX 402 kb)
Genes (47): AJUBA, AKIRIN2, ASH2L, ATP5F1A, BAG6, CDK5R1, CELF1, CTCF, EED, H3C6, H4C16, H4C3, H4C5, H4C8, HDAC3, HUS1, JUN, MFRP, NOTCH4, PAXIP1, PDGFC, PKNOX1, POLR2A, POLR2B, POLR2C, POLR2D, POLR2E, POLR2G, POLR2H, POLR2I, POLR2J, POLR2L, RAB14, RACGAP1, RAI2, RASA1, RBBP4, RBBP5, RBBP7, RICTOR, SUZ12, TDG, TNFAIP1, TTI2, USP22, WDR5, YY1

Column: 10142_2017_555_MOESM4_ESM.xlsx-embryonic_placenta_development-Gene_Symbol
Genes (14): ARNT, CEBPB, CITED2, EGFR, EPAS1, GATA2, HIF1A, MED1, PDGFB, SLC8A1, SP1, SP3, TFEB, TTPA

Column: 10142_2017_555_MOESM4_ESM.xlsx-maternal_placenta_development-Gene_Symbol
Genes (7): BMPR2, DAZAP1, NR2F2, PRDM1, PRDX3, RXRA, TMED2

Column: 10142_2017_555_MOESM4_ESM.xlsx-placenta_development-Gene_Symbol
Genes (24): ADA, BIRC2, CCNF, CUL7, DCN, DLX3, ETNK1, ETNK2, GJB4, HSD17B2, HSP90AB1, HTRA1, LEP, LHX4, MAP3K4, MAPK14, MET, PEG10, PHLDA2, PPARG, RTCB, SERPINE1, SOD1, VWF

Column: 10142_2017_555_MOESM4_ESM.xlsx-embryo_implantation-Gene_Symbol
Genes (27): CST3, DDR1, EMP2, FBLN1, FKBP4, GRN, IL11RA, LAMB1, LPCAT2, MMP9, OOEP, PCSK5, PLAU, POLR1B, PPARD, PRLR, PTGS2, RECK, RPL29, RXRA, SERPINE2, SOD1, SPP1, STC1, STC2, TGFBR2, UBE2Q1
